Source: Rummagene, which extracts columns of genes from supplementary tables. Genes are given as human symbols even where the study used another organism, and not in the table's order.

Genes (18): ABCB10, GPT2, LDHAL6B, TFB1M, ECSIT, MRPL22, GFER, IREB2, OAT, IDI1, MRPS31, SLC22A4, HSPE1, FASTKD2, MRPL18, SLC25A40, PDK3, NDUFA11
Column: NIHMS784697-supplement-supp_tables.xlsx-Table_3_Promoter_analysis-CHOP
Caption: mRNAs in untreated cells (top 2 percentile), explaining their limited dynamic range upon UPRmt (**Supplementary Table 1**)

Genes (14): IREB2, PDK3, OAT, MTHFD2, NDUFA11, IDI1, MRPS31, HSPE1, EARS2, ECSIT, PRELID2, GFER, PDK4, SOD1
Column: NIHMS784697-supplement-supp_tables.xlsx-Table_3_Promoter_analysis-ATF4
Caption: mRNAs in untreated cells (top 2 percentile), explaining their limited dynamic range upon UPRmt (**Supplementary Table 1**)

Genes (28): PRELID2, IDI1, ABCB10, MRPL22, HSPD1, PRORP, IMMP2L, COX20, MRPL18, TFB1M, SLC25A40, MTHFD2, MRPS31, PDK3, SLC22A4, COX8A, GPT2, ECSIT, SLC25A12, PTGS2, NDUFA11, SOD1, FASTKD2, PDK4, IREB2, EARS2, ALDH1L2, ABCD3
Column: NIHMS784697-supplement-supp_tables.xlsx-Table_3_Promoter_analysis-MURE1
Caption: mRNAs in untreated cells (top 2 percentile), explaining their limited dynamic range upon UPRmt (**Supplementary Table 1**)

Genes (27): IMMP2L, PDK3, LDHAL6B, GPT2, HSPD1, ALDH1L2, SOD1, ABCB10, MRPL22, PDK4, GFER, IREB2, SLC22A4, NDUFA11, IDI1, MRPL18, OAT, TFB1M, HSPE1, MRPS31, COX20, MTHFD2, ECSIT, PRORP, PRELID2, COX8A, SLC25A12
Column: NIHMS784697-supplement-supp_tables.xlsx-Table_3_Promoter_analysis-MURE2
Caption: mRNAs in untreated cells (top 2 percentile), explaining their limited dynamic range upon UPRmt (**Supplementary Table 1**)

Genes (1618): SF3B1, MTHFD1L, RBM4, EIF4E, EEF1D, SEPTIN10, PTGES3, COL3A1, PGAM5, NLN, ALDH2, SPCS3, NDUFS4, EEF1G, MTX2, ACOT2, MCTS1, COQ3, SLC30A1, LAMTOR1, MTG1, RPS6, ARPC2, VPS13A, POLR1E, SMPD4, MRPL9, RAB11B, ACSL1, CARS2, MCM5, NUBPL, OSGEPL1, CYB5R1, PAGE3, SLC25A15, COXFA4, RAB23, EPRS1, AIFM1, GRSF1, DHRS1, KRT18, SDF2L1, ANXA2, UFSP2, NMT1, DLAT, NCAPH, FIS1, JUP, CMPK1, CHCHD2, TMX1, RSU1, PKN2, RACGAP1, SNRPD3, RPS13, APMAP, ATP2A2, TKT, HP1BP3, MRPS34, ALDOA, ESYT2, KIF5B, COL5A1, CLIC1, HSP90AA1, HNRNPDL, RPA2, GDI2, FH, CALD1, APEX1, MAPRE1, EEF1B2, DYNC1LI1, EIF3A, EEF1A2, EMC4, BRI3BP, MMUT, LIMA1, ERP29, HMOX2, HSPE1, GLB1, SMC3, LEMD2, P4HA2, RAB9A, ACACA, ITPR1, IARS1, RAB10, SCPEP1, GTPBP8, DNAJC5, DDX23, SCCPDH, DDX1, KHDRBS1, CISD1, RBM5, ARMC2, AGK, POLDIP2, SPAG1, DNAH8, CNP, H1-10, TMEM167A, COX20, RPL11, HCCS, NBAS, LDHA, MRPL17, CTSD, CPT1A, SF3A1, EPHA2, SLC25A22, VDAC1, OPA1, PUS1, CNTLN, SLC25A6, DIS3, CEP83, DDX17, PDIA4, SLC16A3, LMNA, ADGRG1, DUT, IDH3B, BCL2L13, RHOB, DBN1, STK24, TMED2, ACTR1A, REEP5, MKI67, CNN3, GSTP1, NUP210, ARFIP1, ACAD9, SQSTM1, NADK2, GRHPR, TIMM13, PMPCA, UQCRC2, NDUFA10, ETF1, HSD17B11, HSD17B12, IKBIP, PYCR2, NUP155, TMEM141, SLC27A2, NUP85, NIF3L1, SCD, NTPCR, COX6C, ME2, NSUN4, ODF2, MCM3, ALCAM, AGPAT5, ALDH1B1, NDUFA13, POLG2, TTPAL, NOP58, MISP, DNAH17, GLA, SUCLG2, RPN1, SSR1, MCU, RPL27A, WDR1, TMED9, DHX9, NIBAN2, CUBN, MPC2, ACADS, MRPL24, ATAD2, SRSF1, POGLUT2, TXN, TBL2, ARPC5, ACTB, ARMCX3, AGFG1, ALDH3A2, TFB2M, STAG1, NDUFAF7, S100A10, VIM, SLC25A20, SERPINE2, PABPC1, H2BC13, ATP1B3, DNAJA1, CORO1C, MRPL18, MYH9, RPL18A, PHB1, AK3, AACS, ST13, IGF2BP3, BAG2, MRPL47, PPP2CA, RPS10, ATP1A1, MAP1B, PTPMT1, ORC3, IQGAP1, DHRS4, EIF2B5, DNM1, YBX3, SACM1L, CLASP1, EDIL3, NRAS, AMER3, SUCLA2, CAV1, FXN, DHODH, MDH2, NSDHL, THOC7, COX11, ELAVL1, TMEM214, MRPL21, KRT9, SFPQ, FAM13A, SMC1A, ZNF292, RPL23A, CSE1L, ETFA, EPDR1, RTL8B, SLC1A5, RPL35A, AK1, P3H1, MIMS2, HEXB, SFXN4, OGDH, DDX28, TMEM97, DDX5, ACTN1, MTFR1L, UGGT1, MTREX, DEK, OAT, COQ7, NUCLEOLIN, SPC24, SERPINH1, CTNNB1, TIMM23, FOXRED1, SBDS, VCP, GNB4, RCN1, TEFM, MRPL19, PYCR1, MICOS10, PPFIBP1, PODXL, PDHB, SDHA, GALNT2, ELAC2, PPT1, DDOST, MRPL45, DSTN, KRT14, SYNJ2BP, TMEM131L, KYAT3, HSD17B8, NPEPPS, HNRNPH1, MRPL54, COQ9, RTCB, HSPD1, ITGAV, PRAF2, IFT25, PDPR, PTCD2, EIF4G2, KRT17, NUDT1, RPA1, BSG, PRDX3, PDSS1, HDHD5, TMEM72, NDUFV2, SLC30A9, GCDH, COPZ1, HSPH1, CRIP2, RAPGEF6, PCMT1, FARS2, NPM1, TOP1, DPM1, MPV17, EIF2S2, NUP62, ACOT9, PLGRKT, RPS8, C6orf163, MUL1, SLC25A29, TMOD3, MRPL23, ERI3, SORBS2, EXD2, ERO1A, ITPRIP, ARSA, AP2A2, TPD52, GFM2, U2AF2, PDHX, ZBTB26, ERGIC1, TUFM, CTNND1, CPOX, LASP1, ARF6, COA1, TTC17, CCDC63, DECR1, ERLIN1, SLC12A2, ECSIT, LANCL1, RAB5C, YWHAG, IDH2, TM9SF3, CTTN, KRT2, DNAJC19, TMX3, ECI1, PRC1, GNB1, LAMP1, KARS1, MYL9, VAMP3, MTERF3, ITPRID2, PRPF8, MPDU1, RAB14, ARPC5L, TARS1, COPB1, EEF2, DNAJA2, ECHDC1, SHCBP1L, NAGA, YES1, CTPS1, MRPL28, MLEC, RPL4, MIMS1, NDUFB9, COX4I1, GATB, C3orf62, SNX6, RANGAP1, HLA-A, EIF4A3, TOR1AIP1, SLC7A5, GALNT1, KPNB1, WDR3, ACSF2, TBC1D25, BPNT1, EIF3G, RPL30, OCIAD1, RAB2A, YTHDF1, MTHFD1, RANBP2, ATP5PO, RPS3A, TSPO, TMEM11, RUVBL1, L1CAM, DCAKD, SMPD1, EXOC7, TXN2, DNAJC3, SYMPK, RHOC, GLUD1, RPS16, POLG, MRPL14, BPHL, SUCLG1, SHMT2, RAP1B, SLC25A17, CKAP5, FARSB, ABLIM1, YWHAQ, NIFK, RCC2, TRIP13, DAB2, HELLS, RECQL, METTL15, ALDH9A1, UQCRB, PHGDH, NQO1, CFAP58, CRYAB, NUCB2, NUP54, STOM, ABCA4, PPA2, AP2M1, ATL3, G3BP2, IDH3A, SRSF3, PIGK, CCNB1, ACOT13, VRK1, PRORP, PGRMC2, GRPEL2, ALDH5A1, VPS35, SEPTIN11, EPHX1, TCF7, UQCR11, SNX9, ECH1, PRDM14, RBBP7, CBR1, VASP, UQCRFS1, NIPSNAP1, CTSC, NDUFS5, MRPL39, MT-CO2, RAP2C, PGK1, BCAP31, MRPS25, HNRNPU, FAHD2B, CALU, RAB34, ETFDH, SCARB2, RPGR, GPD2, RPL22, SCRIB, UMPS, FKBP9, JUN, COASY, CLYBL, SQOR, ECI2, PLIN3, ITSN2, MTCH1, PIP4K2A, FKBP3, LMAN2, TMCO1, CCT7, HEATR1, SLC25A12, HARS2, RPL31, IMPDH1, CLU, SLC25A1, CUTA, LAMB1, MRPL15, ESYT1, CAP1, LACTB, MARCHF5, FKBP11, HDLBP, NUP93, HADH, PSMA5, STAM, SNTB2, NEXN, MRPS31, EIF2S3, CD46, G3BP1, LRRC59, NDUFB10, GPD1L, CDK2, DCTN2, PIGS, CLIC4, MRPL16, DGLUCY, VANGL2, PNPT1, CFAP47, RPL12, PC, RAB1A, ENDOG, GUSB, COA3, STT3B, PRPF40A, NDUFA11, ATP5PF, NPR3, EPS15L1, DPH3, TRUB2, SMARCA4, FASTKD4, MRPS22, THNSL1, CCT8, TRUB1, UQCRC1, ETFB, LRRC8A, CCDC127, MARS2, PTCD3, RPS3, MT-ND2, CPM, MYO1E, ANXA11, PLOD2, GID8, CEP128, BRIX1, MRPS27, DNAJA3, VWA8, EHD4, NID1, EIF5A, ELMOD2, UHRF1, SYNPO, DDB1, CD109, SLC22A1, CDC42, LRPPRC, RPL13, PGRMC1, COX7A2L, NDUFB3, MFN1, PRKAR1A, MYO18A, DNAJC11, TTC28, KRT8, TFRC, PRPF19, PSMD10, LSS, UTP14A, DNAJC15, GANAB, RPS23, FDXR, YWHAZ, MYBBP1A, ACSL4, HEBP1, ACLY, RPS4X, AP2A1, MVB12A, LMAN1, RFC1, MRPL49, TST, RPLP1, GNL3, ASPH, EMP3, SLC25A4, CYP51A1, ILK, H2BC21, DDX19B, CES2, ATP5PB, LYPLA1, LRRFIP2, RPL10A, SCP2, HYOU1, APOOL, ACAD10, ATP2B4, NDUFB11, ATP1B1, HIBADH, RPN2, NDUFAF2, HADHA, COX5A, HADHB, MT-ATP6, APOBEC3D, KIF2A, TDRKH, CANX, GAPDH, MTIF2, APOO, RPS24, GOT2, TOP2A, AHCYL2, MYO6, IVD, FUS, MRPS7, P4HB, SVIL, SDHD, LAP3, HSP90AB1, NDUFA9, GNS, PPIB, EIF4ENIF1, HSPG2, CCT5, CISD2, RCC1, RPS17, THOC2, BCS1L, STIM1, HK1, CIT, MRPS12, YWHAB, ITGA1, DARS1, CDK5RAP1, TSFM, CENPV, SEC11A, TXNIP, PCCA, DOCK5, PTPN1, ANXA5, SURF1, CFL1, GSTZ1, FLNA, ERGIC3, ICMT, MFN2, DLD, CCDC141, PPIF, RPL5, SRPRB, GTPBP4, KPNA3, LSG1, NDUFS8, RDH13, HNRNPH3, UFL1, CD9, RAB8A, NOA1, TRIM25, H1-4, PTGES2, VAPB, TXNDC17, NCAPD2, SLC25A19, CDH2, RPL6, HARS1, RFC4, FCN2, NT5C3A, ANXA1, DDX3X, IBA57, DNAJC9, NDUFAF4, AUH, PHB2, XRCC5, MICU2, CCT3, RMDN3, SPRYD4, FKBP8, ACSL3, CLTC, ATP5F1D, MLH3, ARL15, DAG1, EHD1, HNRNPA3, STIP1, EPB41L2, SNU13, PLEC, RBMX, NEK7, EPN1, AKR1A1, MTARC1, RPLP0, UNG, SEC63, HEXA, IDH3G, PRKDC, OCIAD2, SLC25A40, H1-5, IMMT, ARHGEF12, STOML2, PDIA6, COA7, BNIP3L, ATP6V0D1, FASN, HINT2, RPL13A, ITGA6, AASS, SNRNP200, RPS20, NDUFA6, HSPA9, SEC62, PARP1, SEC13, PFKP, TPM3, NDUFV1, AP2S1, LONP1, RPL28, ERP44, RAC1, SDHC, ATP6V1A, ACTA2, CKB, SLC25A13, HSPA5, ABCD3, MRPS10, CS, SRSF7, ANP32E, MOGS, LDHB, ACSF3, PLPBP, AMACR, HNRNPUL1, RRAS, TIMM50, AGPS, LAMP2, MCAT, MRPS6, MTO1, COX7A2, COTL1, RHOT2, KRT6B, CAPRIN1, WDR19, ATP5F1C, MAPRE2, CSRP2, CRAT, SUPT16H, MT-ND1, ATAD3B, DNPEP, EZR, ABCB7, DNAJB11, MYL12B, RPL27, CHCHD3, DIABLO, UBE2D4, PRKCSH, ANK2, TRMU, NXF1, XRCC6, EPPK1, TMEM177, RRS1, LARS1, NSF, MRPL1, EFTUD2, TIMM21, CHCHD4, SPCS1, ACOX1, MED14, RAB21, CYCS, MYH4, SFXN1, SMC2, PREPL, MCUR1, ADAR, HSP90B1, NIPSNAP3A, CYB5B, FHOD1, MTCH2, POR, GART, PRXL2A, TM9SF2, U2AF1, H1-2, ITGB1, MGME1, SAFB2, H2AZ2, ACO2, RALB, P4HA1, FBL, PPFIA1, TRABD, DMAC2L, ERAL1, PPL, ZMPSTE24, ILF3, MRPL2, RTN4IP1, PCK2, FAHD1, MCM7, NAXE, WDR36, SEC22B, PRDX5, HNRNPCL1, NDUFA8, PKM, NFS1, TMEM223, MYH10, GPX8, PCCB, CPS1, HAGH, MAT2A, GTPBP10, ENAH, CALR, UBTF, FN1, DNAH2, BAZ1B, MTHFD2, AKR1C3, TUBGCP5, MTARC2, ERLIN2, INTS3, VAPA, HTRA1, MAPKAPK3, TOR1AIP2, NDUFB1, SPTLC2, UFM1, PROS1, ARMCX2, HNRNPF, GPI, FLAD1, DNAAF6, ALG5, TUBA1A, HNRNPL, HNRNPAB, NCAPG, MRPS11, TAMM41, MRPL44, ATAD1, FOLR1, DNAJB1, PDHA1, CNN2, MRPS35, SLC25A10, COLGALT1, PODXL2, MPST, MVP, KIF23, PYROXD2, NAT10, FAM162A, AHNAK, POLK, LAMTOR2, KRT7, TOP2B, LARS2, TARS2, MAP4, GLOD4, OXSM, TMEM126A, FUNDC2, PALLD, RPS2, TPR, VPS4B, RMND1, OS9, RPL18, CRYZ, ACTBL2, STXBP3, BST2, CCDC47, MICOS13, CLPP, XPNPEP3, ASB2, SMIM12, LRRIQ1, MAGED2, RRBP1, CD59, FLOT2, TMLHE, ATAD3A, GRPEL1, SUB1, MIPEP, EIF5B, SMYD1, ALDOC, SEPTIN9, DNALI1, RFC5, SDHB, SLC25A3, CBX5, YWHAE, NUP98, MPC1, RAI14, CCDC51, RPLP2, AK2, CKMT2, RIDA, RPS12, ACAT1, MRPL13, MYO1B, SCARB1, MTX3, MPZL1, SGPL1, SLC25A24, GSTM3, ITPR3, SEPTIN7, PUM1, TRMT5, HPDL, DLG5, ILF2, MCCC1, MRPS23, NSUN2, SPECC1, RPL9, MTPAP, RALA, RPL8, PSAP, VPS33A, ROCK2, VDAC2, FARSA, COA6, TMEM33, LRGUK, DDX18, HSPA13, MATR3, COQ5, RPL26L1, RPS27, LGALS1, HNRNPR, SLC25A11, TUBGCP2, MRPL22, NNT, MRPL40, CFAP91, IPO7, CDC14A, EIF4G1, MACROD1, TRIO, MRS2, PDP1, KRT10, TARDBP, HSPA8, NUMA1, NDUFB8, GLS, RPS5, ISCU, EWSR1, AKR1B1, NDUFAB1, ZFP36L2, ECE1, CKAP4, EIF2S1, PTCD1, FECH, YARS2, CTNNA1, GDAP1, SOD1, FNDC3A, COX7C, PSME3, VARS1, RPS9, PICALM, CD44, COPB2, ARL2, TBC1D15, RAB5B, FAR1, MED22, RAB32, GBA1, PNPLA8, ABCB10, DBT, FASTKD2, NUP214, NDUFA3, GCNA, CTDP1, PPP1R10, DNAJC2, OXA1L, GSR, DDX21, TCEA1, SMARCA5, TIMM44, PDK1, RPS25, CCDC40, MCAM, ACADSB, ELMO1, CAT, NIT2, ATP13A3, AHCY, SPTAN1, MAGT1, RAE1, DHX30, NAPG, SPTBN1, ATP5F1A, UBXN1, ABCB6, PHF6, CBL, RBBP4, ARMC1, DHX36, LPGAT1, LIMCH1, MYO1C, LPCAT1, PXDN, MRPS18A, L2HGDH, ORC2, PSMC1, ROBO1, NT5DC3, MYH11, PHF14, SPG7, B4GALT1, SEC61G, BANF1, MRPL3, NDUFS1, PDK3, ZNF66, CACNA2D1, HSDL2, TUBA4A, AKAP1, MFF, HIBCH, PRKACA, EMC2, PDS5A, PDIA3, ACADVL, LRRC57, ARCN1, NDUFS3, CARHSP1, CAST, UQCC1, DDX6, TNPO1, OMA1, POLRMT, YME1L1, ACADL, LMNB2, RABL3, NPLOC4, DYNC1H1, CUL4A, ANLN, GJA8, TOMM40, DCXR, OVCA2, NDUFB6, TFAM, EXOC4, IPO5, MRPS18B, PGD, SRPRA, MRPS9, NPPB, PDIA5, COMT, ALDH7A1, ACP2, PEX14, GCN1, NUDT21, SERPINB5, OR4K14, CFAP206, ACADM, TMEM165, TXNRD2, PRKAR2A, UBA1, PDK4, SDR39U1, WARS2, SPECC1L, VDAC3, GNAI2, MGA, HSPA14, RAD21, ECHS1, RPL3, CCT2, SAR1B, SRP54, PARS2, CISD3, PDLIM5, SUGT1, ABCF1, BCAT2, MACF1, MRPL37, MRPL10, IMMP1L, PA2G4, MIA3, TRMT10C, SPR, LRIT2, RAB7A, VAT1, ABCC2, MTDH, OXCT1, MCCC2, PPIA, MDH1, TUT4, UTP6, MCM4, NUP205, SF3B2, KTN1, NDUFAF5, RPL23, FASTKD1, DHRS7, PSMA7, PTRH2, ARPC3, FKBP10, ASAH1, MRPS16, BDH1, MIGA1, PDLIM7, ATPSCKMT, PRAMEF2, CDC5L, GLRX5, POLD1, RPL7A, TOP3A, PLOD1, NAP1L1, TMBIM6, MANBA, DOCK1, GLYR1, LBR, CPT2, CCT6A, POM121C, LETMD1, PARVA, MRPL46, CAND1, MARCKS, ATP5F1B, AHNAK2, EMC3, SSBP1, RHEB, RACK1, ATP5MG, ABHD10, TUBB, BZW1, RRM1, IGF2R, MICU1, STXBP1, CBR4, PXN, VNN2, TOMM70, FEN1, IGFBP7, CTSB, NFU1, LRCH1, MRPL11, GFM1, RAB12, FASTKD5, NUP88, CHD4, HMGB1, NHERF1, LGMN, MSH6, HSD17B4, PALMD, EIF2AK2, GHITM, CAPZB, ACTN4, TXNRD1, F8, RALYL, NUP35, PCNA, ATP5PD, TLN1, SAMM50, DNMT1, ALDH18A1, ADD3, PTPRC, RTN4, CAVIN1, SEPTIN6, SOD2, ISCA1, PPIC, GTF2I, TRIM28, NDUFS6, SAP18, PTP4A1, EHD2, DYNC1I2, SH3BP4, NDUFS2, IDE, CLEC16A, EARS2, NUP107, ENO1, MRM3, KIF4A, HTATIP2, CLPX, PPP1CA, PFN1, CXADR, ARF1, GSTK1, RANBP6, PITRM1, FN3K, SUPV3L1, NIPSNAP2, SETBP1, OTOGL, CORO1B, YBEY, MSH2, RTRAF, PTBP1, MSRB2, REXO2, PDE12, AFG3L2, FASTKD3, MSN, TOMM20, C1QBP, JAGN1, OBSCN, TCP1, CSRP1, RPL7L1, PRDX1, KGD4, HM13, GATD3, COQ8A, TACO1, HMGCL, RPL24, SLC2A1, TAGLN2, RSL1D1, NFIA, ARHGEF18, PARK7, PON2, ADAM9, LEMD3, LIPA, GTPBP6, RHOT1, TECR, EMC1, NDUFA2, RPUSD4, PMPCB, BCKDHB, ACIN1, ASL, EIF3H, NONO, GPR107, SET, ATP5ME, COX5B, CD55, NT5DC2, MTG2, TRNT1, HSD17B10, PES1, RAB5A, MAPK8, NARS2, RPL35, FLII, FARP1, PABPC4, MRPL48, IMPDH2, CD47, ACTR3, RAB13, TOMM7, AP2B1, RARS2, MRTO4, NDUFA12, LMO7, ATP6AP1, RDX, HNRNPUL2, ACTL6A, RMDN1, EEF1A1, HDAC4, MYOF, MTERF4, SELENBP1, SLC8A3, NAP1L4, ANP32B, FERMT2, SYNCRIP, CYC1, HIP1, MTOR, MAVS, NOLC1, RP2, TOMM22, GGH, ARMC10, RUVBL2, ARPC1B, GPAM, LAMA4, MRPS17, HNRNPA2B1, GCAT, HNRNPD, IARS2, APC, HSPB1, DARS2, PLS3, STAT1, RPS14, LETM1, TMED10, THG1L, MTFR1, DAP3, SND1, TMPO, HDAC1, NEB, DSG2, MRPL12, RPS11, ACAA2, RCC1L, MLYCD, EPB41L1, TMEM70, EGFR, TRMT61B, SSRP1, DSP, PTGFRN, MYDGF, PLA2G4A, OXNAD1, MACROH2A1, GUF1, HNRNPM, SDCBP, QRSL1, NLRP1, SSR4, CAPZA1, SLC25A5, THEM4, STX17, NDUFA5, ACTR2, KRT19, MRPS5, SMC4, NDUFA7, CSNK2A1, LAMC1, ACAD8, LMNB1, CRTAP, BCKDK, NDUFAF1, TFB1M, MRPL4, ARF4, SUMF2, KRT1, MRPL41, CYB5R3, ATPAF1, MRPS2, PARL, RAB6B, NCLN, CLPB, PSIP1, RPUSD3, FUBP1, ALDH6A1, ARPC1A, TRAP1, IDI1
Column: NIHMS784697-supplement-supp_tables.xlsx-Table_4_MS-Table_S4
Caption: mRNAs in untreated cells (top 2 percentile), explaining their limited dynamic range upon UPRmt (**Supplementary Table 1**)

Paper: PMC4939261
